Paper: PMC13616913
Source: Rummagene, which extracts columns of genes from supplementary tables. Genes are given as human symbols even where the study used another organism, and not in the table's order.

Column: 41467_2026_76773_MOESM1_ESM.pdf-8-Unnamed_38
Genes (9): AURKB, CDC6, CENPQ, GINS4, GMNN, MCM4, NCAPG, RFC2, ZWINT

Column: 41467_2026_76773_MOESM1_ESM.pdf-11-ANDR
Genes (14): ARNT2, ASCL1, BPTF, CPEB1, E2F3, E2F4, E2F6, E2F7, EGR1, EGR2, ELF5, ERG, ETS1, ETS2

Column: 41467_2026_76773_MOESM1_ESM.pdf-11-ETV4
Genes (19): ETV5, ETV6, ETV7, FEV, FLI1, FOXD3, FOXF1, FOXF2, FOXG1, FOXJ2, FOXJ3, FOXK1, FOXL1, FOXM1, FOXO1, FOXP1, FUBP1, GATA3, HMGA1

Column: 41467_2026_76773_MOESM1_ESM.pdf-11-HTF4
Genes (18): IKZF1, IRF1, IRF2, IRF3, IRF4, IRF7, IRF8, IRX2, KLF1, KLF15, KLF16, KLF3, KLF4, KLF5, KLF6, LEF1, LMX1B, TCF4

Column: 41467_2026_76773_MOESM1_ESM.pdf-11-LYL1
Genes (17): MAX, MAZ, MEF2A, MEF2B, MEF2C, MEF2D, MNX1, MYOD1, NFAT5, OSR2, PATZ1, PAX5, PITX2, PRDM1, PRDM6, PROX1, PURA

Column: 41467_2026_76773_MOESM1_ESM.pdf-11-RARA
Genes (18): RARB, RXRA, SALL4, SMAD2, SMAD3, SOX10, SOX2, SOX4, SP1, SP2, SP3, SP4, SPIC, SRY, STAT1, STAT2, TAF1, TBX1

Column: 41467_2026_76773_MOESM1_ESM.pdf-11-TBX15
Genes (10): TBX21, TBX3, VEZF1, WT1, XBP1, ZBTB6, ZEB1, ZFP28, ZFP82, ZFX

Column: 41467_2026_76773_MOESM1_ESM.pdf-12-ANDR
Genes (10): ARNT2, ASCL1, BPTF, CPEB1, DLX1, E2F3, E2F4, E2F6, E2F7, EGR1

Column: 41467_2026_76773_MOESM1_ESM.pdf-12-EGR2
Genes (11): ETS2, ETV5, FIGLA, FLI1, FOXA1, FOXD2, FOXD3, FOXF1, FOXF2, FOXJ2, FOXJ3

Column: 41467_2026_76773_MOESM1_ESM.pdf-12-FOXK1
Genes (8): FOXL1, FOXO1, FOXP1, FUBP1, GATA3, IKZF1, IRF1, TCF12

Column: 41467_2026_76773_MOESM1_ESM.pdf-12-IRF2
Genes (11): IRF3, IRF8, KLF16, KLF3, KLF5, LMX1A, LMX1B, LYL1, MAF, MAFA, TCF4

Column: 41467_2026_76773_MOESM1_ESM.pdf-12-MEF2A
Genes (9): MEF2B, MEF2C, MEF2D, MESP1, OSR2, PRDM6, PROX1, RXRA, SALL4

Column: 41467_2026_76773_MOESM1_ESM.pdf-12-SMAD3
Genes (11): SOX2, SOX4, SP2, SP3, SP4, SPIC, SRY, STAT1, STAT2, TAF1, TBX1

Column: 41467_2026_76773_MOESM1_ESM.pdf-12-TBX15
Genes (8): TBX21, TBX3, TFDP1, VEZF1, WT1, XBP1, ZBTB6, ZEB1

Column: 41467_2026_76773_MOESM3_ESM.xlsx-A196_DEGs_in_SUM149_cells-gene
Genes (270): AARD, ABCA12, ABRAXAS1, AHNAK2, AKAP7, ALDH1L2, ANKRD29, ANTXR2, ARL6IP4, ARPC4, ATL2, ATP10D, AZGP1, B4GALNT3, B4GALT6, BBS9, BCAM, BCL9L, BTBD8, C1orf116, C3, C6orf132, CARF, CAVIN1, CCDC110, CCDC14, CCDC171, CCDC68, CCDC86, CCPG1, CD2BP2, CD55, CDKN1A, CELSR2, CFAP251, CFH, CFL2, CHRDL1, CHST3, CLCF1, CLGN, CLTB, CNOT12, CNTN1, COL18A1, CPNE8, CROT, CSF1, CSRP1, CTSD, CTSO, CXXC4, DAB2IP, DDA1, DDX60, DDX60L, DHCR24, DOCK11, DRC8, DYNC2H1, DYNC2LI1, DYSF, ECM2, EEIG2, EFCAB7, EFHC1, EFHD2, EGR1, EGR3, EHBP1L1, EHD1, ERAP2, ERP27, ETAA1, ETV1, EXTL2, FAS, FBXO32, FGFBP1, FN1, FOXI1, FOXP4, FPGT, FURIN, G6PD, GALC, GCNT2, GDA, GEM, GNG2, GPCPD1, GPRC5A, GPRIN3, GRAMD1C, GTF2F1, GULP1, HDGF, HDGFL2, HLTF, HMGA1, HNF4G, HOXC9, HR, IFI16, IFI44, IFI44L, IFT70A, IGFBP3, IKZF2, IL13RA2, IL33, ITGA1, JUP, KCNIP3, KDM6B, KIF1C, KLF9, KMT2D, KRT16, KRT17, KRT5, KRT6B, L3MBTL3, LAD1, LAMB3, LASP1, LIPA, LMLN, LOXL2, LRFN4, LRRC8A, LRRIQ3, LRRK2, LSR, LYST, MAN1A1, MAP2K3, MAP2K6, MAP7D1, MCF2, MECOM, MGP, MICALL1, MICU3, MIDN, MIPOL1, MLF2, MMD, MMP7, MRTFA, MT-ND6, MYH15, NABP1, NACC1, NDRG1, NECTIN1, NHSL3, NIBAN2, NT5E, PABPN1, PC, PDE3A, PDE5A, PDGFD, PDK4, PDLIM2, PGM2L1, PHLDA1, PKIB, PLA2G4A, PLA2G7, PLCB4, PLEKHA4, PLXNA2, POLI, POLR1G, PPL, PPP1R18, PRKACA, PROS1, PRPF39, PTMS, PYGO1, PYGO2, RAB27B, RAB31, RAB8B, RADX, RAI1, RBM43, RGS17, RHOBTB1, RHOBTB3, RHOC, RHOU, RNF26, RUNX2, S100A14, S100A2, SAMD4B, SATB1, SCAND3, SCN2A, SDC4, SENP7, SEPSECS, SERPINA3, SH3BGRL2, SH3PXD2B, SKAP2, SLC16A14, SLC16A9, SLC1A5, SLC2A1, SLC2A13, SLC35A2, SLC39A1, SLC39A7, SLITRK4, SORBS3, SPOCK1, STAC2, STC1, STK40, STXBP4, SUPT3H, SYT12, SYTL2, TADA3, TARBP1, TBC1D8B, TCAIM, TCOF1, TENT5B, THNSL1, TLR3, TMBIM1, TMEM144, TMEM184A, TMEM38A, TMTC2, TNC, TNFAIP2, TNIP1, TNS3, TNS4, TOR4A, TRAM1L1, TRIM29, TRIQK, TSPAN12, TSPAN2, TTC39B, VASP, WDR17, WDR19, WFDC2, ZBED5, ZBTB7B, ZFP37, ZFP90, ZMIZ1, ZNF117, ZNF180, ZNF300, ZNF500, ZNF569, ZNF614, ZNF678, ZNF793

Column: 41467_2026_76773_MOESM3_ESM.xlsx-Tuni_DEGs_wo_A196-Gene
Genes (291): ABCA12, ABCG1, ACAN, ACTBL2, ADAM19, ADGRF1, ADM2, AGR2, ALDH1L2, ANGPTL4, ANXA6, AOX1, AQP3, ARL14EPL, ASF1B, ASNS, ATF3, ATP8B2, B4GALNT1, BDNF, BEST1, BEX2, BEX4, BRINP2, C11orf87, C17orf107, C1QL1, C3AR1, C5AR1, C5AR2, C5orf46, CALB1, CALCB, CALCRL, CAMK4, CBS, CCNE2, CCNP, CCPG1, CCR2, CD180, CD22, CDC25A, CDC45, CDCA5, CDK2, CDT1, CFAP43, CH25H, CHAC1, CHAF1B, CLGN, CLSPN, CLTRN, CMKLR2, CNTN4, COL15A1, COL4A1, COL4A2, COL8A1, COX6B2, COXFA4L2, CP, CPEB3, CST7, CTH, CTNNA3, CTSE, CYP39A1, CYP4F12, CYP4F3, DAPK1, DCT, DDIT3, DDN, DIO2, DIRAS3, DMGDH, DNAH5, DNAJB9, DNAJC3, DTL, DUOXA1, DUSP8, E2F1, E2F2, E2F8, ECM2, EDAR, ERICH2, ERO1B, EXO1, FABP3, FAM111B, FAM178B, FANCA, FBLL1, FEN1, FIBIN, FILIP1, FLRT1, FYN, GABRR2, GADD45A, GAL, GALNT12, GBP1, GDF11, GDF15, GDPD1, GFPT1, GINS2, GOLGA6L9, GPR85, GRB10, GSDMC, GUCY1B1, GULP1, HAPLN3, HAS2, HERPUD1, HES4, HMOX1, HP, HSD17B3, HSP90B1, HSPA5, HYOU1, IGFBP5, IL17RB, IL18R1, IL1A, IL1RN, IL20RB, IL33, IL33R, IL7R, INHBE, KCNIP4, KCNK15, KCNT2, KIF18B, KIF21B, KLF4, KLHDC7B, KLHL25, LAMB3, LAMP3, LCN2, LHX8, LIG1, LOXL2, LRAT, LURAP1L, LYPD5, LYPD6B, MAP1B, MASP1, MCM10, MCM2, MCM3, MCM5, MCM6, MCM7, MEF2C, MKX, MMP28, MOXD1, MYB, MYBL2, MYBPC1, MYLK, NCF2, NEBL, NIBAN1, NPTX1, NR2F1, NRGN, NRM, NRSN2, NTN4, NUCB2, NUDT8, NUPR1, NUTM2D, OR10S1, ORC1, PAPPA2, PCDHAC2, PCK2, PCLAF, PCNA, PDE1A, PDE5A, PDIA4, PDX1, PELI2, PF4, PI15, PI3, PKMYT1, PLA2G4A, PLAAT2, PLAC1, PLCG2, PLCL2, PLEKHG1, POLD1, PPBP, PPM1E, PRPH, PRR16, PSMC3IP, PTPRH, RAB39B, RAD51, RAD54L, RASSF6, RBMS3, RCAN2, RFLNB, RGS4, RIBC2, RRM2, SAA1, SACK1E, SCARF1, SCN3B, SCN9A, SDF2L1, SEL1L, SELENOP, SEMA6B, SERPINB3, SERPINB4, SESN2, SGTB, SHOC1, SIX2, SLC16A10, SLC16A4, SLC1A4, SLC26A9, SLC3A2, SLC43A1, SLC7A11, SLC8A1, SLFN5, SMTN, SPATA4, SPC24, SPINK6, SPX, ST6GALNAC3, STC1, STC2, SULT1B1, SYT1, SYT7, TAFA2, TAS2R5, TCAF2, TCEA1, TCF19, TEDC2, TENM2, TGM1, THBD, TK1, TLCD2, TMCC3, TMEM232, TMIE, TNFAIP6, TNIP3, TP53INP1, TREML2, TRPA1, TRPV3, TSLP, TTPA, TXNIP, TYMS, TYRP1, ULBP1, VIP, VSNL1, VWA1, WDR76, ZBED2, ZCWPW2

Column: 41467_2026_76773_MOESM3_ESM.xlsx-Tuni_DEGs_with__A196-Gene
Genes (406): ABCA12, ABCG1, ACTBL2, ADAM19, ADGRF1, ADM2, AGMO, AGR2, AHNAK2, ALDH1L2, ANGPTL4, ANLN, ANXA6, AOX1, AQP3, ARHGEF2, ARK2C, ASF1B, ASNS, ATAD2, ATAD5, ATF3, ATP8B2, AURKB, B4GALNT1, BARD1, BBC3, BDNF, BEST1, BEX2, BHLHA15, BLM, BRINP2, BRIP1, C10orf95, C11orf87, C17orf107, C19orf18, C1QL1, C3AR1, C4orf46, C5AR1, C5AR2, C5orf46, CACFD1, CALB1, CALCB, CAMK4, CBS, CCDC74B, CCNE2, CCNP, CCR2, CD22, CDC25A, CDC45, CDC6, CDCA4, CDCA5, CDCA7, CDH1, CDK2, CDKN1A, CDKN2C, CENPM, CENPQ, CHAC1, CHAF1A, CHAF1B, CLCN4, CLDN10, CLGN, CLIP3, CLSPN, CMKLR2, CNKSR2, CNTN4, COL15A1, COL4A1, COL4A2, COL8A1, COXFA4L2, CPEB3, CRELD1, CST7, CTH, CTNNA3, CTNNAL1, CTSE, CXCL1, CXCL6, CXCL8, CYP39A1, CYP4F12, CYP4F3, DAPK1, DCHS2, DCT, DDIT3, DIRAS3, DMGDH, DNA2, DNAH10, DNAH5, DNAJB11, DNAJB9, DNAJC3, DPYD, DSCC1, DSN1, DTL, E2F1, E2F2, E2F8, ECM2, EDAR, EFEMP1, ELF3, EME1, ERCC6L, ERICH2, ERO1B, ERV3-1, ESCO2, EVPLL, EXO1, FABP3, FAM110B, FAM111B, FAM178B, FANCA, FANCB, FANCI, FBLL1, FCGBP, FCMR, FEN1, FGG, FIBCD1, FIBIN, FICD, FILIP1, FLRT1, FMNL3, FTH1, FYN, GADD45A, GALNT12, GDF15, GFI1, GFPT1, GINS1, GINS2, GINS4, GJB2, GMNN, GPR137C, GPR85, GRB10, GRHL3, GSDMC, GTPBP2, GUCY1B1, HAND2, HAPLN3, HAS2, HAS3, HAUS5, HELLS, HERPUD1, HMGCS1, HP, HSD17B3, HSP90B1, HSPA5, HYDIN, HYOU1, IL17RB, IL18R1, IL1A, IL1RN, IL20RB, IL24, IL33, IL33R, IL7R, INHBE, ISM1, ITGA1, JDP2, KCNG3, KCNIP4, KCNJ15, KCNK15, KCNT2, KDM7A, KIF18B, KIF21B, KLF4, KLHDC7B, LAMB3, LAMP3, LARP6, LCN2, LDLR, LGALS7B, LHX8, LIG1, LIPG, LMNB1, LOXL2, LRP1B, LRRC8C, LURAP1L, LYPD5, LYPD6B, MAFB, MANF, MAP1B, MASP1, MATN2, MCM10, MCM2, MCM3, MCM4, MCM5, MCM6, MCM7, MKX, MLLT11, MMP28, MMP7, MOXD1, MSC, MT2A, MTFR2, MUC20, MUC6, MYB, MYBL2, MYBPC1, MYLK, NCAPG, NCF2, NEGR1, NIBAN1, NPTXR, NR2F1, NR3C2, NRGN, NRM, NRSN2, NT5DC4, NTN4, NUCB2, NUDT8, NUPR1, NUTM2D, OLAH, OR10S1, ORC1, ORC6, OSGIN1, OTULINL, PAPPA2, PCDHAC1, PCDHAC2, PCK2, PCLAF, PCNA, PDCD1LG2, PDE5A, PDE8B, PDIA4, PEAR1, PELI2, PF4, PHACTR3, PHTF2, PI15, PI3, PLA2G4A, PLCL2, PLCXD3, PLEKHG1, POLA2, POLD1, POLE2, PPARGC1A, PPBP, PPM1E, PPP1R15A, PPP1R1B, PRPH, PSMC3IP, PTPRH, RAB39B, RAD51, RAD51AP1, RAD54B, RAD54L, RASSF6, RBMS3, RCAN2, RFC2, RFC3, RGS4, RIBC2, RMI2, RNF223, RRM1, RRM2, SAA1, SACK1E, SBSPON, SCARF1, SCN3B, SCN9A, SDF2L1, SEL1L, SERPINB3, SERPINB4, SERTAD4, SESN2, SGTB, SHISA4, SIX2, SLC16A4, SLC16A5, SLC1A1, SLC1A4, SLC28A3, SLC3A2, SLC43A1, SLC6A9, SLC7A11, SLC7A5, SLC8A1, SLFN5, SMCO4, SMTN, SORBS2, SOWAHB, SPATA4, SPC24, SPC25, SPINK13, SPINK6, SPX, ST3GAL6, ST6GALNAC3, STC1, STC2, STEAP4, SULT1B1, SYNGR3, SYT1, SYT7, TAFA2, TCF19, TEDC2, TENM2, TERT, TEX36, TFPI2, TGM1, THBS1, TICRR, TK1, TLCD2, TMCC3, TMEM125, TMIE, TMSB15B, TNFAIP6, TNFRSF19, TONSL, TREML2, TRHDE, TRIB3, TRPA1, TRPV3, TRPV6, TSLP, TTPA, TXNIP, TYMS, UBASH3B, ULBP1, UNC5B, UNG, UPP1, USH2A, VEGFA, VIP, VSNL1, WARS1, WDHD1, WDR62, WDR76, WNT9A, XBP1, YPEL1, ZFP2, ZNF367, ZWINT

Column: 41467_2026_76773_MOESM3_ESM.xlsx-Motifs_enriched_in_A196_UP_ATAC-motif
Genes (333): ALX1, ARNT, ARNT2, ASCL1, ASCL2, ATF1, ATF2, ATF3, ATF6, ATF7, ATOH1, BACH1, BACH2, BARX1, BATF, BATF3, BCL6, BMAL1, BPTF, CDC5L, CDX1, CEBPZ, CLOCK, CPEB1, CREB1, CREB3, CREB5, CREM, CSTA, CTCF, CTCFL, DDIT3, DLX1, DLX4, DLX5, DLX6, DMBX1, DMRT1, E2F1, E2F3, E2F4, E2F6, E2F7, E4F1, EGR1, EGR2, EGR3, EGR4, EHF, ELF1, ELF2, ELF3, ELF5, ELK1, ELK3, ELK4, EOMES, EPAS1, ERG, ESR1, ESR2, ESRRA, ESRRB, ETS1, ETS2, ETV1, ETV2, ETV4, ETV5, ETV6, ETV7, FEV, FEZF1, FLI1, FOS, FOSB, FOSL1, FOSL2, FOXA1, FOXA2, FOXA3, FOXB1, FOXC1, FOXC2, FOXD1, FOXD2, FOXD3, FOXF1, FOXF2, FOXG1, FOXH1, FOXI1, FOXJ2, FOXJ3, FOXK1, FOXL1, FOXM1, FOXO1, FOXO3, FOXO4, FOXO6, FOXP1, FOXP2, FOXP3, FOXQ1, FUBP1, GABPA, GATA1, GATA2, GATA3, GATA4, GATA5, GATA6, GFI1, GFI1B, GLI1, GLI3, GSX1, GSX2, HAND1, HES1, HES5, HES7, HEY1, HEY2, HIC2, HIF1A, HMGA1, HNF1A, HNF1B, HSF1, HSF2, HSF4, ID4, IKZF1, IRF1, IRF2, IRF3, IRF4, IRF5, IRF7, IRF8, IRF9, IRX2, IRX3, JDP2, JUN, JUNB, JUND, KLF1, KLF12, KLF13, KLF14, KLF15, KLF16, KLF3, KLF4, KLF5, KLF6, KLF8, KLF9, LEF1, LHX3, LHX9, LMX1A, LMX1B, LYL1, MAF, MAFA, MAFB, MAFF, MAFG, MAFK, MAX, MAZ, MBD2, MECOM, MECP2, MEF2A, MEF2B, MEF2C, MEF2D, MEIS1, MEOX2, MESP1, MITF, MLX, MNX1, MSX1, MSX2, MXI1, MYC, MYCN, MYF6, MYOD1, MYOG, MZF1, NANOG, NEUROG2, NFAT5, NFE2, NFIA, NFIB, NFIC, NFIL3, NFYA, NFYB, NFYC, NR0B1, NR1D1, NR1H3, NR2E3, NR2F6, NR3C1, NR4A1, NR4A3, NR5A2, NR6A1, NRF1, NRL, OLIG2, OSR2, OVOL1, PATZ1, PAX4, PAX5, PBX3, PITX2, PLAG1, PPARG, PRDM1, PRDM6, PROP1, PROX1, PTF1A, PURA, RARA, RARB, RARG, RBPJ, REL, REST, RFX1, RFX2, RFX3, RFX4, RFX5, RORA, RORC, RREB1, RUNX1, RUNX2, RUNX3, RXRA, RXRB, SALL4, SIX1, SIX2, SMAD1, SMAD2, SMAD3, SMAD4, SNAI1, SNAI2, SOX10, SOX13, SOX17, SOX2, SOX3, SOX4, SOX5, SP1, SP2, SP3, SP4, SPDEF, SPI1, SPIB, SPIC, SRY, STAT1, STAT2, STAT3, STAT4, STAT6, TAF1, TAL1, TBP, TBX1, TBX15, TBX2, TBX20, TBX21, TBX3, TBX5, TCF12, TCF4, TEAD1, TEAD2, TEAD3, TEAD4, TEF, TFAP4, TFDP1, TFE3, TFEB, TGIF1, THAP1, USF1, USF2, VAX1, VDR, VENTX, VEZF1, WT1, XBP1, ZBTB4, ZBTB6, ZEB1, ZFHX3, ZFP28, ZFP42, ZFP82, ZFX, ZIC1, ZIC3, ZIM3, ZNF146, ZNF18, ZNF41, ZNF76, ZNF8, ZNF85

Column: 41467_2026_76773_MOESM3_ESM.xlsx-Tuni_DEG_unique_program_in_A196-Gene
Genes (166): AGMO, AHNAK2, ANLN, ARHGEF2, ARK2C, ATAD2, ATAD5, AURKB, BARD1, BBC3, BHLHA15, BLM, BRIP1, C10orf95, C19orf18, C4orf46, CACFD1, CCDC74B, CDC6, CDCA4, CDCA7, CDH1, CDKN1A, CDKN2C, CENPM, CENPQ, CHAF1A, CLCN4, CLDN10, CLIP3, CNKSR2, CRELD1, CTNNAL1, CXCL1, CXCL6, CXCL8, DCHS2, DNA2, DNAH10, DNAJB11, DPYD, DSCC1, DSN1, EFEMP1, ELF3, EME1, ERCC6L, ERV3-1, ESCO2, EVPLL, FAM110B, FANCB, FANCI, FCGBP, FCMR, FGG, FIBCD1, FICD, FMNL3, FTH1, GFI1, GINS1, GINS4, GJB2, GMNN, GPR137C, GRHL3, GTPBP2, HAND2, HAS3, HAUS5, HELLS, HMGCS1, HYDIN, IL24, ISM1, ITGA1, JDP2, KCNG3, KCNJ15, KDM7A, LARP6, LDLR, LGALS7B, LIPG, LMNB1, LRP1B, LRRC8C, MAFB, MANF, MATN2, MCM4, MLLT11, MMP7, MSC, MT2A, MUC20, MUC6, NCAPG, NEGR1, NPTXR, NR3C2, OLAH, ORC6, OSGIN1, OTULINL, PCDHAC1, PDCD1LG2, PDE8B, PEAR1, PHACTR3, PHTF2, PLCXD3, POLA2, POLE2, PPARGC1A, PPP1R15A, PPP1R1B, RAD51AP1, RAD54B, RFC2, RFC3, RMI2, RNF223, RRM1, SBSPON, SERTAD4, SHISA4, SLC16A5, SLC1A1, SLC28A3, SLC6A9, SLC7A5, SORBS2, SOWAHB, SPC25, SPINK13, ST3GAL6, STEAP4, SYNGR3, TERT, TFPI2, THBS1, TICRR, TMEM125, TMSB15B, TNFRSF19, TONSL, TRHDE, TRIB3, TRPV6, UBASH3B, UNC5B, UNG, UPP1, USH2A, VEGFA, WARS1, WDHD1, WDR62, WNT9A, XBP1, YPEL1, ZFP2, ZNF367, ZWINT

Column: 41467_2026_76773_MOESM4_ESM.xlsx-Sheet1-Basal_lineage_signature
Genes (278): A2ML1, AARD, ACE2, ADGRF4, AKR1B10, AKR1B15, ALDH3A1, ALOX5, ALPG, ALPP, ALX3, AMTN, ANTXRL, ANXA8L1, APOBEC3G, AQP5, ARL14, ART3, ASB4, AZGP1, BARX1, BARX2, BBOX1, BCL11A, BCL2L14, BEST2, BMP3, BNC1, BTBD16, C6orf15, CA3, CALB1, CALCB, CAPNS2, CASP14, CCN6, CCNA1, CDH16, CDH19, CFI, CHI3L1, CIDEB, CIMAP2, CLCA4, CLDN8, CLEC1A, CLEC7A, COL17A1, COL9A3, CP, CREG2, CRYAB, CSAG1, CSTA, CWH43, CXCL10, CXCL11, CYP26A1, CYP4F3, DDC, DHDH, DMBT1, DMKN, DSC3, DSG3, DUOX1, DUOX2, DUOXA1, ECEL1, ELN, EN1, ENPP6, EPGN, ETV7, FABP4, FABP7, FAM181B, FAT2, FES, FGD2, FGFBP1, FGG, FLT3, FOXI1, FOXQ1, FUT2, FXYD6, FYB1, GABRP, GAS2L2, GAST, GATM, GBGT1, GBP6, GFRA3, GJB3, GJB4, GJB5, GJB6, GLYATL2, GPR12, GPR87, GPRIN2, GSDMC, HCAR2, HEPH, HYAL4, IFI44L, IFI6, IGFL1, IGSF23, IL12RB2, IL1A, IL1RN, IL22RA2, IRX4, KCNAB1, KCNB2, KLHDC7B, KLHL34, KLK10, KLK5, KLK6, KLK7, KLK9, KRT13, KRT14, KRT15, KRT16, KRT17, KRT23, KRT5, KRT6A, KRT6B, KRT6C, KRT9, KRTCAP3, LAMA3, LAMP3, LCN2, LGALS7B, LGR6, LIN28B, LIPK, LRP2, LTB, LXN, LY6D, MAGEB4, MAPK4, MARCO, MAT1A, MIA, MMP20, MMP28, MMP7, MOB3B, MOGAT2, MT1G, MTUS2, MUC3A, MUC4, MX1, NCAN, NCCRP1, NCF1, NEFH, NFASC, NRG4, NT5DC4, NTF4, NTRK2, NWD1, OAS2, OBP2A, OBP2B, OLFM4, OPRK1, ORM2, PCDH8, PDZK1IP1, PGAP4, PGLYRP3, PGLYRP4, PHACTR3, PLCXD3, PLSCR2, PNLIPRP3, PROKR2, PRSS33, PSORS1C2, QRFPR, RAET1L, RARRES1, RASIP1, RGN, RGS6, RHEX, ROPN1, RTP4, RYR1, S100A1, S100A2, S100A7, S100A7A, S100A9, S100B, SAA1, SAA2, SACK1A, SACK1E, SCNN1B, SCNN1G, SCRG1, SERPINA3, SERPINA5, SERPINB13, SERPINB2, SERPINB3, SERPINB4, SERPINB5, SERPINB7, SFRP1, SHC4, SIRPB2, SLC15A1, SLC1A6, SLC28A1, SLC34A2, SLC6A14, SLC6A15, SLC6A2, SLPI, SLURP1, SMOC1, SOX10, SOX15, SPRR1B, STAC2, STEAP4, SULT1B1, SULT1E1, SV2B, SYT8, TACR1, TAGAP, TCHHL1, TCN1, TDRD12, TF, TFCP2L1, TGM5, TLR1, TLR10, TLR7, TLX1, TMPRSS11E, TNF, TNFSF11, TNFSF14, TNNI2, TP63, TRIM15, TRIM17, TRIM29, TRIM31, TTC22, UGT1A6, UPK1B, USH1G, VSNL1, VTCN1, VWA2, WFDC2, WNT10A, WNT11, ZBP1, ZFP42

Column: 41467_2026_76773_MOESM7_ESM.xlsx-A196_DEGs-Unnamed_0
Genes (6): AKAP9, ANKRD26, CEP290, IFITM3, NAMPT, TDG
